Paper: PMC5562514
Gene lists read by software from the paper's tables and supplementary files (Rummagene). Names were converted to human gene symbols, whatever the organism studied; row order is not kept.

Column: v1.xml-TABLE_1-Gene_name
Genes (14): CPSF6, DYNLL1, FEZ1, KIF5A, KIF5B, MAP1A, MAP1S, MX2, NUP153, PDZD8, PIN1, SUN2, TNPO3, TRIM11
